Paper: PMC9596327
Source: Rummagene, which extracts columns of genes from supplementary tables. Genes are given as human symbols even where the study used another organism, and not in the table's order.

Column: ECE3-12-e9404-s004.xlsx-Sheet1-Table_S3_Primers_used_in_PCR_amplifications
Caption: and approximately 100–500 ng of genomic DNA. The primers used are listed in Table **S3**  Table S3  Click here for additional data file
Genes (8): BDNF, GHR, ADORA3, RAG2, VWF, ATP7A, ADRB2, BRCA1
